Source: Rummagene, which extracts columns of genes from supplementary tables. Genes are given as human symbols even where the study used another organism, and not in the table's order.

Genes (5): ATP5PF F2 F3 F5 F7
Column: ao5c05929.nxml-5-Formula; ao5c05929.nxml-7-Unnamed_0

Paper: PMC12756786
